Paper: PMC4665668
Gene lists read by software from the paper's tables and supplementary files (Rummagene). Names were converted to human gene symbols, whatever the organism studied; row order is not kept.

Column: etm-10-06-2102.nxml--Unnamed_1
Caption: and the results of the top 28 (greatest change in expression) are shown in **Table V**  Ingenuity pathway analysis profile of genes differentially expressed between 0 and 24 hours post-infection with Mycobacterium bovisGPNMBAK4KCNH2CLEC4ECLUC3AR1AktBCL2CASP8NFKB1IL1BFCER1GCD55TNFC1QAPLK3CEBPDIL17FGZMBMMP13SMURF2CFBTHBS1FMO4IFNGTHBDIL17RBC1QB
Genes (84): ACP2, ACTB, AGPAT3, AMOTL1, AP1B1, B4GALT6, BLVRB, C1QA, C1QB, CACNG4, CCL3, CCL4, CCR1, CCR3, CCR4, CD14, CD36, CD38, CD55, CDKN1C, CFB, CHST2, CSF1R, CTSB, CYP3A4, DSE, EDN1, EME2, EXT1, F13A1, FASLG, FN1, FOS, FOSL1, FST, FZD4, GAB1, GNG4, GSTK1, GZMB, HMOX1, HS3ST1, HSD17B8, ICOS, IFNG, IGFBP3, IL10, IL12B, IL1RAP, IL2RA, INHBA, ITGAD, JAM3, KLRK1, MAP3K8, MMP14, MRAS, NUMBL, NUP160, PECAM1, PGD, PLA2G4A, PLK3, PNPLA4, PPBP, PTAFR, PTGS2, PWP2, RAB7B, SDS, SIPA1, SORT1, SPP1, SRSF7, ST8SIA1, TBXAS1, TCF7L2, THBD, THBS1, TLR8, TNF, TNFRSF25, TXNDC5, VIM

Column: etm-10-06-2102.nxml--Symbol
Genes (27): AK4, BCL2, C1QA, C1QB, C3AR1, CASP8, CD55, CEBPD, CFB, CLEC4E, CLU, FCER1G, FMO4, GPNMB, GZMB, IFNG, IL17F, IL17RB, IL1B, KCNH2, MMP13, NFKB1, PLK3, SMURF2, THBD, THBS1, TNF

Column: etm-10-06-2102.nxml--Genes
Genes (5): ADCY6, CLDN3, FMO4, MMP13, SMURF2
